Paper: PMC8092446
Source: Rummagene, which extracts columns of genes from supplementary tables. Genes are given as human symbols even where the study used another organism, and not in the table's order.

Column: mv-v27-191.nxml--Gene
Caption: expression. The specific assay probe sets used for gene expression analysis are listed in **Table 2**  Taqman gene expression probes for HRMEC gene expressionCLDN5ICAM1OCLNSELETBPVCAM1
Genes (6): TBP, OCLN, CLDN5, VCAM1, ICAM1, SELE
